Paper: PMC11616153
Gene lists read by software from the paper's tables and supplementary files (Rummagene). Names were converted to human gene symbols, whatever the organism studied; row order is not kept.

Column: 40104_2024_1121_MOESM2_ESM.xlsx-Supplemental_Table_S3-Unnamed_9
Genes (262): AARSD1, ABCA1, ABCA3, ADAM12, ADAM22, ADAMTSL1, ADCY2, AEBP2, AHSP, AKAP19, AKAP3, AKR1B1, ALG9, AMOTL1, ANAPC1, ANKRD11, ANO4, ANTXR1, ARHGEF5, ARHGEF7, ARMC10, ASGR2, ASPN, ATP8B1, ATP9B, ATRX, BAZ2B, C10orf90, C1orf185, CALD1, CAMK2B, CAP2, CAPN8, CC2D1A, CCDC158, CCSER1, CCT8L2, CDCP2, CDH2, CENPP, CEP152, CEP78, CFAP43, CFLAR, CHPT1, COL25A1, COMMD8, COP1, COPZ1, COX7B2, CPE, CPNE4, CROT, CSF3, CSMD3, CSTPP1, CYP4F3, DAPK2, DCLK1, DDC, DENND5B, DIO2, DLG5, DNAH6, DNAH7, DNM3, DOCK4, DOK5, DOP1B, DPP10, DPP6, DSCAM, DUSP10, DYNC1I1, DYRK4, ECM2, EFCAB7, EHBP1, ELAVL2, ENOX1, EVA1C, EXOC6B, EYA3, F5, FAF1, FAM13A, FAM163A, FAM168A, FAM184B, FAM227B, FAM81A, FAN1, FANCA, FARS2, FBXO22, FDXACB1, FGD4, FGF12, FIGNL1, FRMD5, FRYL, FSTL5, GALK2, GARNL3, GIMAP6, GOLGB1, GPR176, GRK5, GUCY2C, H2AJ, HHLA1, HIPK3, IGDCC3, IGSF11, IL12RB2, IL17RD, IL2RA, IMMP2L, ITGB6, JPH1, KCNJ6, KDM5B, KHDRBS3, KIT, KLHL20, KLHL8, KMT2C, KPNA3, LCP1, LIMCH1, LONP2, LRIG2, LRRC49, LRRC58, LRRC63, LRRC7, LY96, LYN, MATR3, MED24, MERTK, MORC3, MPZL1, MRPL19, MTA3, MTARC2, MTFMT, MYBPC3, MYLK, MYO1E, NAGK, NAPEPLD, NBEA, NEXMIF, NFATC2, NLRP3, NMRK1, NOXRED1, NPC1L1, NRG3, NTMT2, NTN4, OC90, ODF2, OR2B11, OR2G2, ORC2, PAIP2, PAIP2B, PAK2, PAPOLA, PATJ, PCSK7, PGM5, PHTF1, PKP4, PPEF2, PRDM2, PREX2, PRR5L, PRXL2C, PSMA5, PSMD3, PTGES3L, PTPRN2, PTPRT, RALGPS1, RASAL2, RASGRP1, RBM46, RFX7, RGS6, RHCE, RHOT1, RNF17, ROCK1, ROR2, RP9, RPS6KC1, RTTN, RUBCNL, RUFY1, RUNDC1, RUSF1, RXRG, SANBR, SAXO1, SCAPER, SCARB2, SELP, SEMA3C, SEMA5B, SEPTIN3, SERBP1, SFT2D2, SHOC2, SIAH1, SLAIN2, SLC17A8, SLC23A2, SLC24A2, SLC2A8, SLC35F4, SLC4A5, SLC8A1, SND1, SOCS6, SORCS2, SPATA6, SPI1, SPRED1, SPTLC3, STPG2, SYCP3, SYS1, TAGLN, TBC1D5, TBX19, TCEAL7, TEX29, TEX35, THSD4, TIAM1, TMEM170B, TMEM183A, TMEM38B, TMEM70, TOX, TP53TG5, TRIM72, TRPC4, TSPAN18, TSPAN5, UBE2Q2, VIPAS39, WWOX, XKR8, YTHDF2, ZNF277, ZNF516, ZNF532, ZNF711

Column: 40104_2024_1121_MOESM2_ESM.xlsx-Supplemental_Table_S4-Unnamed_9
Genes (252): ABTB3, ACVRL1, ADAM12, ADAM7, ADAMTSL1, ADGRV1, ADHFE1, ADTRP, AGAP1, AGR2, AK5, AKAP19, ALOX15, ANKRD28, AP3B1, ARFIP1, ARHGAP10, ARSJ, ASTE1, ATAD2B, ATG16L2, ATP2C1, AVIL, BABAM2, BANK1, BNC2, BNIP3L, BTAF1, BZW1, CACNA2D1, CACNA2D3, CADM1, CARMIL1, CBFB, CCT2, CDH22, CDH9, CDKN1A, CEMIP2, CENPC, CFAP54, CFTR, CHSY3, CIAO2A, CKMT2, CLASP1, COG3, COL5A2, COLEC12, CPNE4, CPNE8, CREBRF, CSMD1, CTSC, CYB5R4, DCAF17, DDX50, DIAPH3, DKK4, DMRTC2, DNAAF11, DRC4, ECPAS, EDEM2, EEF1AKMT3, EIF4ENIF1, ENTREP1, ETV6, EVI5, EXOC1, FANCA, FBXL13, FCHSD2, FGF5, FMNL2, FRS2, FSD2, FSTL5, GAB2, GALNT10, GALNTL5, GCN1, GNAL, GRB10, GRIA1, GRID1, GRID2, GRIN2B, HECTD4, HERC5, HMGCLL1, HS3ST2, HSD17B12, IL6ST, IMPG2, IQCM, ITGAD, KCND2, KCNN2, KCNQ3, KCNRG, KCTD9, KIAA0586, KIF7, KLHDC10, KLHL13, KLHL27, LARS1, LBH, LCLAT1, LEMD3, LEPR, LYPD4, MARCHF1, MINDY2, MMP27, MMP8, MMS22L, MPZL1, MSRB2, MSRB3, MVB12B, MYLK, MYO7B, NALF1, NARS2, NBAS, NCAM1, NEB, NEK10, NEK11, NKAIN1, NKIRAS1, NNT, NPAT, NPNT, NSF, NUP107, NUP42, NVL, NXPE3, OSBP2, OSBPL10, OSTC, PACC1, PAK5, PARD3, PARD3B, PAX3, PDCD1LG2, PDE3A, PDE9A, PFDN1, PIBF1, PIK3R6, PIWIL2, PKN3, PLEKHA6, PLEKHA8, PLIN1, PNPLA8, POU6F2, PPM1H, PPP4R2, PPP4R3B, PRDM7, PRTG, PUS1, PWP1, RAB31, RAB44, RALGAPA2, RAP2C, RAPGEF4, RC3H2, RCC1, REPS2, RFX4, RHOQ, RNF121, RNF170, ROBO2, RPS6KC1, RXYLT1, SCN1A, SCN8A, SEC24A, SEC31A, SFT2D2, SLC10A2, SLC2A13, SLC4A4, SLC5A9, SLCO1C1, SMARCC2, SMCHD1, SORBS1, SOS1, SPECC1, SPIRE2, SPON1, STIMATE, STMN4, STRBP, STXBP1, SUFU, SV2B, SV2C, SYK, TACR3, TAF1B, TBC1D30, TBK1, TBX19, TCP11, TDP1, TENM2, TENM3, TIAM2, TICRR, TLN2, TMBIM6, TMEM117, TMPRSS11F, TMTC1, TNS3, TRIM13, TRNAU1AP, TSFM, TTC28, TTC7B, TTLL11, ULK1, UNC5C, UPP1, VANGL2, VGLL2, VWA8, ZBTB26, ZBTB46, ZBTB6, ZCCHC9, ZDHHC12, ZER1, ZFAND3, ZFYVE26, ZKSCAN5, ZNF148, ZNF394, ZNF484, ZNF688, ZRANB3

Column: 40104_2024_1121_MOESM2_ESM.xlsx-Supplemental_Table_S5-Unnamed_11
Genes (300): ABI1, ACBD5, ACER3, ACSS3, ADAM23, ADGRF3, ADGRG7, ADGRV1, AHCTF1, AIP, AK5, AK8, ANKIB1, ANKRD12, ANKRD17, ANKRD40, ANKRD42, ANO3, ARHGEF28, ASCC3, ASXL3, ATG2B, ATIC, ATL3, ATP2A1, ATP5PB, AVL9, BBS9, BCAS3, BCORL1, BCS1L, BLOC1S4, BMP5, C11orf52, C2CD2, C4BPB, CA5A, CACNA2D3, CACNB4, CCDC141, CCDC18, CCDC85B, CCNT1, CCSER1, CDH18, CDH3, CEP170, CFDP1, CLVS1, CLYBL, CNBD2, CNKSR2, CNTLN, CNTN5, COL27A1, COL5A3, COPG2, CORO1C, CPB2, CPD, CPPED1, CSMD3, CUBN, CUL2, CUL4B, CWF19L2, CZIB, DCAF5, DHX30, DHX57, DLG2, DNAJC6, DOP1B, DPH5, DYNC1I2, DYRK1A, ECPAS, ECSIT, EFCAB3, EFNA5, EGFR, ELL3, ELP3, ENOX1, ERBB4, ERC2, ERP44, ESPNL, ESRRB, FAF1, FAM163A, FAM78B, FBXL20, FBXO31, FHIP1A, FKBP15, FNBP1, FOSL1, FRMD4A, FRMPD4, FRYL, FTO, FYB1, FYN, GABARAPL2, GABRA3, GABRB2, GALNT2, GAPVD1, GBA3, GDF11, GGNBP2, GLP1R, GNE, GRAMD1B, GRB2, GRID2, GRIK1, GRIK2, HADHB, HAT1, HCN1, HECW1, HECW2, HHAT, HLCS, HSBP1, IFRD2, IFT25, INVS, IQGAP2, ITPR2, IYD, KCNB2, KCNH7, KCNJ3, KCNQ1, KDM4C, KHDRBS1, KIAA0319, KIRREL3, LASP1, LDAF1, LRFN5, LRIG2, LRP1B, LRRC36, LRRC42, LRRTM4, LSAMP, LSM6, LSMEM2, LYSMD2, MACROH2A1, MAGOH, MAK, MAP3K2, MAST4, MDN1, MECOM, MED1, MEF2D, MEST, MGAT5, MIPOL1, MLANA, MMD, MMP20, MMP24, MOGAT1, MON2, MORC3, MOSMO, MUC15, MYO5A, MYO5C, NAV2, NBEA, NCAM1, NDFIP2, NEDD4L, NIBAN1, NIN, NLK, NLRC5, NOX4, NR2C2, NSD2, NT5DC1, NUBPL, NYAP2, OASL, OSBPL9, P4HA3, PARD3B, PCDH7, PCM1, PDE4D, PDE8B, PDIA3, PGLYRP2, PICALM, PIGK, PINK1, PITPNM1, PKIA, PLA2G12A, PLCE1, PLEKHA1, PPEF2, PPP2R2B, PRKCA, PRKCH, PTGFRN, PTPDC1, PTPRR, QTMAN, RABEP2, RABGEF1, RBM34, RGS20, RIBC2, RNF13, RNF150, RNF19A, RNLS, ROCK2, RPUSD3, RSU1, RUBCN, RUNX2, RYBP, SAG, SCML4, SDE2, SHOC2, SIK2, SLC23A2, SLC25A12, SLC31A2, SLC35F5, SLC3A1, SMAD2, SMC1B, SMIM14, SNX29, SPAG9, SPDL1, SPSB2, SS18, SSX2IP, ST7, STAU2, SULF1, SUPT3H, SUZ12, SWT1, SYNDIG1, SYT13, TACR1, TAF7L, TAFA1, TANGO6, TBC1D5, TBX5, TCF12, TCF21, TEFM, TENM4, TGFBR3, TNFRSF21, TNFSF4, TNKS, TPI1, TRIM56, TSPAN3, TXNRD1, UBC, UBE2E1, UBE2G1, UBE2L6, UFM1, USP16, VPS26C, VPS39, VPS54, WDR37, WWOX, YWHAE, ZCCHC10, ZCCHC9, ZMYM2, ZNF397, ZNF569, ZNF644, ZNF653, ZRSR2, ZSCAN30, ZSWIM6, ZZZ3

Column: 40104_2024_1121_MOESM2_ESM.xlsx-Supplemental_Table_S8-Unnamed_1
Genes (412): AADAT, ABCA6, ABCA8, ABCB6, ABCG2, ABI3BP, ABTB1, ACAD8, ACAT1, ACSF3, ADAM9, ADAMTS9, AFG2A, AIF1L, AKAP6, ANAPC13, ANKDD1B, ANKFN1, ANKRD45, ANXA6, AOC2, AP1G2, AP2A1, AP5B1, APPL2, ARL1, ARMC6, ARSD, ASB1, ATL3, ATP2B4, ATP4A, ATP6V0A1, ATRAID, B3GNT4, B4GALNT4, BIVM, BLM, BRCC3, C1orf53, C2CD5, C4orf33, C5orf63, C6orf62, C9orf40, CAGE1, CALHM5, CALU, CAMTA2, CAPN1, CARD11, CBR1, CBS, CCDC125, CCDC134, CCDC179, CCDC24, CCDC6, CCDC69, CCM2, CCT6B, CD1D, CD207, CDC42EP1, CEBPZOS, CEP162, CEP295, CFAP263, CHID1, CHLSN, CHST1, CLSTN1, CNIH3, COPS8, COQ3, COQ6, COQ7, COQ8A, COX8A, CPT1C, CRTC3, CSRP2, CTSO, CTU2, CWF19L2, CYP4F3, DAD1, DAP, DAPK2, DCAF6, DCLK2, DCLRE1A, DCTN6, DCXR, DECR2, DEGS1, DENND2D, DFFA, DGKB, DHRS11, DHX33, DHX36, DMKN, DMPK, DNAJC22, DOCK7, DYNLT1, DZANK1, ECH1, ECI2, EFL1, EIF3D, EIF4A3, ELOVL1, ELOVL7, ELP6, EMG1, ENAH, ENO2, EPAS1, EPS8L1, ERAP2, ERLIN2, ETV2, EVA1A, EXD2, EXOC2, F5, FABP5, FAM228B, FAM234B, FAM81A, FANCD2, FANCG, FAP, FASTKD4, FBXO4, FCRLA, FERRY3, FGF1, FIS1, FLT3LG, FMO2, FOXJ3, FOXQ1, FUCA2, GBA3, GBE1, GEMIN8, GGA1, GLMN, GMPR2, GPR35, GRTP1, GSK3B, GSS, GTF2H3, GTPBP10, GTSE1, HACL1, HAPLN4, HEXB, HGFAC, HGS, HHAT, HK3, HNF1B, HYAL4, IARS1, IFIH1, IGFBP7, IL13RA1, IL17D, IL31RA, IL9R, INPPL1, INTS8, IRF2BPL, ITGA4, ITGA6, ITIH4, ITM2B, KBTBD11, KCNS3, KLHL3, KNCN, L1CAM, LAMB3, LAPTM4A, LARP1B, LATS2, LECT2, LIN7B, LRP11, LRRC23, LSM4, LSM6, LYPD4, LYRM2, MAP6, MARCO, MBL2, MBLAC1, MDGA1, MEGF10, METTL21A, METTL6, MFAP3L, MMD, MMP14, MOCS1, MPST, MROH2B, MRPL37, MRPL45, MRPS31, MT3, MTERF3, MTG1, MTHFD2L, MTIF2, MTMR10, MTUS1, MTX2, MVB12A, MYCT1, N4BP1, NDUFAF7, NDUFB8, NDUFC2, NEIL2, NELFCD, NEMP2, NHLRC1, NIP7, NKD2, NLN, NME6, NMNAT3, NOL10, NPC2, NUDCD2, NUDT12, NUDT17, NUMB, OLFM3, ORC3, OSBPL7, OXNAD1, PAAF1, PABPC4L, PARVG, PCCB, PCP4L1, PDE1C, PDE6H, PDGFRL, PDXP, PHF3, PHLDB1, PHLDB2, PHTF1, PIGL, PIK3R2, PLBD1, PLD1, PLIN4, PLPPR5, PMVK, POLB, POSTN, PPM1H, PPM1L, PRC1, PRDX5, PRIMA1, PRMT3, PROM1, PRPF18, PRSS54, PSD2, PSMA7, PSMG3, PTGFRN, PTPRCAP, PTPRG, PWWP2B, RAB19, RAB23, RAD9B, RALB, RAMP3, RANGRF, RAP1A, RARRES1, REELD1, RFC3, RFC5, RFESD, RFTN2, RGS7, RHBDD3, RHBG, RMND1, RNF114, RNF216, RO60, ROR2, RPAIN, RPS20, RPS6KC1, S100A10, SAC3D1, SAMD12, SARS2, SART3, SAT2, SAYSD1, SCAND1, SCMH1, SCRN2, SEBOX, SEC16B, SELENOI, SERPINA11, SETD9, SH3YL1, SHLD2, SIL1, SIRT3, SLC16A12, SLC1A5, SLC22A1, SLC25A11, SLC33A2, SLC38A9, SLC5A9, SMC2, SMIM11, SMIM30, SNTB1, SNUPN, SPOCK1, SPON1, SPON2, ST14, STAT5A, STXBP6, SUGP2, SULT1E1, SULT2A1, TALDO1, TARS2, TBC1D17, TBCD, TCOF1, TCP1, TDRP, THNSL2, TLR1, TLR5, TMCC3, TMEFF1, TMEM138, TMEM164, TMEM167A, TMEM44, TMEM51, TMPRSS6, TNC, TOP3A, TPD52L1, TRAP1, TRIM7, TRMT6, TRNT1, TSLIG2, TSSK4, TTC3, TTC38, TTLL12, TTLL3, TTYH2, TUFT1, UBA5, UBD, UBXN8, UGGT2, ULK2, UNC93A, UQCC3, URGCP, USP45, UTP15, VIL1, VPS35L, WDR45, WFS1, XPNPEP1, XXYLT1, ZCCHC10, ZDHHC13, ZDHHC2, ZDHHC4, ZFAND2B, ZFP69B, ZMYND12, ZNF146, ZNF512, ZNF641, ZNF782, ZUP1
